Paper: PMC9596801
Gene lists read by software from the paper's tables and supplementary files (Rummagene). Names were converted to human gene symbols, whatever the organism studied; row order is not kept.

Column: DataSheet1.docx-3-Target
Caption: Click here for additional data file
Genes (6): ALK, BRAF, BTK, EGFR, ERBB2, VEGFA
